Paper: PMC10217792
Source: Rummagene, which extracts columns of genes from supplementary tables. Genes are given as human symbols even where the study used another organism, and not in the table's order.

Column: v1.xml-Table_2-Gene
Genes (12): BANK1 CADM2 FBXL20 FOXP2 FTO FUT2 IRAG2 LEKR1 NOL4L PDE4B SCAI SEMA6D
